Paper: PMC12904994
Source: Rummagene, which extracts columns of genes from supplementary tables. Genes are given as human symbols even where the study used another organism, and not in the table's order.

Column: v1.xml-Table_1-Marker
Genes (11): AIF1, CD44, CD68, CX3CR1, HEXB, MRC1, P2RY12, PTPRC, SALL1, SIGLEC1, TMEM119
